Paper: PMC9648022
Gene lists read by software from the paper's tables and supplementary files (Rummagene). Names were converted to human gene symbols, whatever the organism studied; row order is not kept.

Column: 12916_2022_2630_MOESM2_ESM.xlsx-Table_S8-Unnamed_3
Caption: a genome-wide distribution, and regions with high-frequency chromosomal aberrations contained more specific DEGs (Fig. **2**)  Additional file 2: Table S7. Enrichment of chromosomal region. Table S8. Simplified results of GO enrichment. Table S9. KEGG enrichment results
Genes (6): C2 C3 C4A C5 C6 C7
